Source: Rummagene, which extracts columns of genes from supplementary tables. Genes are given as human symbols even where the study used another organism, and not in the table's order.

Genes (23): NFKBIA PLAU ACTB CDC16 YWHAZ IL1B CXCR4 PLAUR FCER1G FPR1 TUBB4B PLA2G4B CCL4 PTAFR SAA1 CLU C3AR1 UBC APP CD53 TNFRSF1B S100A12 FGR
Column: BMRI2021-5262000.nxml--Symbol
Caption: to find a relationship between each HBS-DEG and CF, based on gene expression data (**Table 1**)  Literature review and data collection for the predicted HBS-DEGs in the context of CF pathogenesis. Only those studies were considered that explored gene expression dataAPPC3AR1CCL4CD53CDC16CLUCXCR4FCER1GFGRFPR1IL1BNFKBIAPLA2G4BPLAUPLAURPTAFRS100A12SAA1TNFRSF1BUBCACTBTUBB4BYWHAZ

Paper: PMC8660202
